Source: Rummagene, which extracts columns of genes from supplementary tables. Genes are given as human symbols even where the study used another organism, and not in the table's order.

Genes (9): B3GAT1, CCR5, CCR7, CD27, CD4, CD69, CD8A, CXCR3, ENTPD1
Column: sciadv.adp4008_sm.pdf-6-Unnamed_0

Genes (13): CCL1, CCL4, CRTAM, CSF2, ERBB2, IFNG, ITGAE, LAG3, SELL, TIGIT, TNF, XCL1, XCL2
Column: sciadv.adp4008_sm.pdf-7-Unnamed_0

Genes (5): CCR7, IL7R, LEF1, SELL, TCF7
Column: sciadv.adp4008_sm.pdf-7-Unnamed_2; sciadv.adp4008_sm.pdf-9-Unnamed_2

Genes (5): ERBB2, ITGAE, LAG3, SELL, TIGIT
Column: sciadv.adp4008_sm.pdf-8-Unnamed_0

Genes (8): CCL1, CCL4, CRTAM, CSF2, IFNG, TNF, XCL1, XCL2
Column: sciadv.adp4008_sm.pdf-9-Unnamed_0

Paper: PMC11827634
